Source: Rummagene, which extracts columns of genes from supplementary tables. Genes are given as human symbols even where the study used another organism, and not in the table's order.

Genes (7): ACKR2 C3 C6 C9 CENPX DIO3 TWF1
Column: ao2c02141.nxml--for
Caption: at 1, 3, 6, and 12 months, and the results are given in Tables 7–**9**  Initial, 1st, 3rd, 6th, and 12th Month Particle Size (nm ± ss), PdI, and Zeta Potential (mV ± ss) Results of PLA/PVA Nanoparticles Placed in a 40 ± 5 °C Stability Cabinet (Mean ± SD)A3A6A9B3B6B9C3C6C9D3D6D9

Paper: PMC9520550
